Paper: PMC12781537 (part 2 of 3)
Source: Rummagene, which extracts columns of genes from supplementary tables. Genes are given as human symbols even where the study used another organism, and not in the table's order.

Column: 12885_2025_15272_MOESM3_ESM.xlsx-Supplemental_Table_4-gene
Genes (1979): HERC2 DCAF13 HK3 NPL RNF183 CD99 MTA1 CLEC1A ANKS3 PIBF1 CBY1 NELFCD CLBA1 DYTN SH3BGR GRWD1 UPF3B PDP2 WDR93 PRKACB CPLANE1 SP4 DNMT3B EPM2A CTNNBIP1 ZSWIM4 MLC1 SMPDL3A RABEP2 C3 IMMP2L ZFAND1 NICN1 PRPF38A SLC43A2 MEAF6 ZNF566 IQSEC1 CNOT7 NIPAL3 ECHDC3 P2RY12 GCHFR NHLRC4 ZNF155 NONO PI4K2A NAE1 JAML MZF1 FPGS ZNF66 ZNF649 MAGED1 RTRAF POMGNT1 IRAG1 EXD3 RNF144B LYZ QTGAL ZNF235 SARS2 SRD5A3 AP4S1 NPC2 MRI1 MAPK7 LARP1B OCIAD2 AARSD1 PPARD DOK3 GOLGA8T HSD17B1 UBE3D POLR1A DOK4 RXRA SEPTIN6 GCDH HYI FAN1 AAMDC HLA-DRB1 ARID1B SAMD10 LCA5L CYTH2 IFI27L1 MTG1 NUAK2 TRIM74 CD300LD PARN PCSK4 AGTPBP1 ORM1 SPATS2 UBAP2 ZSCAN12 PGBD1 ADAT2 TUBE1 AHDC1 TRAPPC2 TKT FAM219B KIF1B C16orf46 HMGN1 VSIG4 DCAF8 ZNF599 ARSK IMP4 TRUB1 SMARCAD1 C4orf36 TRMT1 CDK6 PLEKHO2 EHMT1 TRIM45 MRPS30 FAHD2A PRKRA TUBGCP4 MTSS1 RGS2 C1QA WDR31 PEX11A VASP PJVK STPG1 METTL16 HNRNPH1 ZKSCAN3 SMC5 C15orf61 MGA NOA1 FAM20C CD163 DFFA CUBN SLC26A11 ST3GAL4 NME7 UBB CD55 ZNHIT6 KRABD2 EIF3E RP9 AMN EGR2 ARL6 DNAI7 PARP2 SBF1 ZNF740 OLR1 CPLANE2 ZNF737 PLEKHA5 SIRPD SLC2A11 ATP6V0D1 ACTR5 SIRPA PLA2G12A ZNF445 TRNP1 IRF8 RAD18 TEX30 KCTD7 VSTM1 TMEM38A ERV3-1 ZNF620 MAMSTR DRC4 AGAP6 ZNF7 CDKN2D PHC1 ZNF280B R3HDM1 JMJD4 TSEN2 GOLGA8Q SERPINB9 NAT10 MAPDA ASGR1 ZNF354B AK3 SUPT7L PLA2G6 MAP4 BRF1 FGF17 NT5M TCTN3 MBTD1 ZNF337 UTP4 LRRC25 SNTB2 LUC7L CAPN2 PFKFB4 WWOX RELT PRSS27 SIGLEC11 CDH24 DCAF17 RBM8A WDR48 HDAC8 CAD TMEM120B NAGS ABL1 CARF ULK4 LRRC56 DCUN1D2 DDX52 VNN2 PARP16 PLPP5 PRKCSH TSNAXIP1 GCA PSTPIP1 CD36 CD1D EBPL IFT70A SGTB PRKCI DUSP6 RCCD1 NEDD9 CNTROB HHAT HEMK1 MAP4K5 EXOSC5 RASSF2 SDCCAG8 TBC1D8 YPEL1 DDX50 NIFK GOLGA8N ZNF678 SLC20A2 GPALPP1 C19orf38 GTPBP6 CPT1A PREX1 DEF8 ALMS1 ZNF74 ANKRD54 MATR3 RRAS SLC16A6 TOE1 FGD4 TRMT11 ZNF665 FKBP7 CDKN1A MED24 MSI2 C1QTNF3 ARFIP2 SCIMP RFXAP LRRC27 ANKRD27 CAMK2D METAP1 N4BP2 SEMA6B ARHGEF10L FAM234A MBLAC2 TLR8 CEP43 PCM1 UCN MSTO1 TMEM161A IL4R PEMT TADA1 LPCAT1 RPUSD4 SLC11A1 REXO4 DUSP14 MINK1 SAP18 PITRM1 CLN3 CATSPER2 NSUN6 TRDMT1 IDUA LRTM3 CEP128 APOBR IFT43 CEACAM4 MEFV ZNF548 DTWD2 PAK1 TMSB15B ZMYM3 CCER2 KIAA0586 DNAL1 KCNK13 ZRANB2 DTWD1 DVL2 CYBB CEL GPR160 CEMIP2 GLIPR2 PFAS TADA2B NCF2 PEX5 SLC25A26 POLR3E NVL FCN2 METTL3 NCF1 RPL5 ZNF525 CHST7 LGALS2 GOLGA8K ADAMTS13 DIS3L2 ADAM11 NME4 NFU1 GTF2F1 SATB1 NFKB2 ZNF346 RAB40A SNRNP200 C12orf57 GOPC ZNF248 SPN ZNF253 CARD16 ZNF512 KATNAL1 BEND6 LILRB2 FXR1 KCNJ14 SIGLEC9 IRX5 HLA-C CTSS BBS1 COX20 GPR141 RAB31 ZNF782 CASP6 MMAB PTPRE ACP3 NPM1 HTATSF1 LANCL1 FGR TM7SF2 KIAA1586 PSMG4 INTS13 GNPDA1 DPH7 CSNK2A1 USP54 SLC2A6 HNRNPA1L2 MYB NAA40 CCDC57 HCK FBXO10 ODF2L CEBPB KCNH3 OGFOD2 PTPN4 MARCO AHI1 ETFRF1 POLR1E IMPDH2 ZMYND15 TNF SUPT3H OGFOD3 TGFBI NARS2 AGBL5 CEACAM3 AFF1 LRRC17 PQBP1 NAP1L1 NLRP12 ZFP64 PRELID2 CYP27A1 PPT2 GPHRB ZNF514 CEP20 STXBP2 MYO7A RRAGB THEMIS2 ZBTB26 NUBPL LYRM4 STX11 MRPL9 HDAC6 ACD CTSZ GPR75 NOC2L LCMT1 TNFSF8 GMDS STX3 GNB2 CCDC169 ZMYND11 LMNB2 TP53BP1 GOLGA6L4 CCT2 MIB1 URAD PEX1 SRGAP3 ANKRD26 BCL11A RIN2 PADI4 WT1 PPM1K GIMAP4 METTL9 KDM5B RASGRP3 MYCL MEGF9 IRGM UBE2G2 BOP1 SMARCC2 SHPRH USP43 FAM161A SLC39A10 ANKRD22 CPEB4 SCNN1D IFT122 SMG6 NDUFAF6 RABL2A TRUB2 STK36 FBP1 SDR39U1 ZNF385A RBP7 GNAI2 CXCR1 TLR4 RBBP7 ANKRD23 C9orf72 ZNF837 DLEU7 ACTR6 FAM227A SRGAP2B EHMT2 AMD1 DDX42 LUC7L3 SPATA25 TCF3 EMID1 POLD2 TSR1 ATP12A ZNF500 TMEM237 METTL1 PEX3 ZSCAN31 CEP70 GPR65 CUEDC1 MRPS27 SIGLEC10 RNASEH2B SLC31A2 EGFL8 ARVCF IPCEF1 QSOX2 S100A9 NRGN RPS24 IFT74 VMAC PKM ALOX5AP CKAP4 CHST2 ZNF32 FHIP2B RPGRIP1L SSBP2 CD300E ARAP1 IQCH RFNG CSTPP1 MTF1 DNAJC27 FGD2 NUCLEOLIN SAMD4A SACS TCEAL1 TIMM44 ST13 KDM8 DAZAP1 MPG RXYLT1 LILRB3 CNOT10 POLRMT FCN1 KLHL42 ZNF493 ANKMY2 CHD1L PIGP SMYD5 IGF2R ZNF221 MDC1 BPI CES1 SMARCC1 MSH2 RTL10 ITGB2 ZNF302 ITGAM IFT25 CCNB1IP1 ZNF506 TIPRL RBM26 CYP4F3 DZANK1 FAM229B AMER1 IFT56 CHCHD6 TRPV4 MORN1 RARA ESYT2 AVEN BRD7 RPL3 NACC2 COMMD3 TREM1 RRP9 TSPAN10 YARS2 EEF1B2 ZNF606 CHMP4B POLR1F WDPCP APOOL ZDHHC7 CLEC4D SCPEP1 DNAJC5 UNC119 MAZ S100A12 SETD4 ERMP1 CCDC138 ZMAT1 LNX2 ZNF254 NR2C1 COPS7B GRK5 HSP90AB1 HNRNPDL RRP1 FOLR3 ZNF527 HEG1 DMAP1 APOLD1 LIPT2 PNISR SETD6 SLC16A3 ZNF70 FFAR2 NGLY1 MTMR11 CYSTM1 IFT80 DRG1 CHST15 ANKRD36C KIF1C CSF2RA TRIM24 FOXO1 FBXL5 ALKBH3 STAMBP CCR1 NUMB THBS1 UCKL1 ST14 ZNF202 EMC4 LILRB5 DNAJC19 RIOK1 SGSH INVS CYP1B1 MYL6B ARHGEF9 UPP1 USP11 ZNF821 URB1 ATXN7L2 BEND5 C1QC DEAF1 TMEM182 ZBTB44 WARS1 REPS1 ERCC8 FBRSL1 NCBP2 SRP72 ELP5 TMPRSS9 GDF11 SNAPC4 ALDH5A1 ZNF510 SECTM1 IGSF8 MECR LILRA1 GEMIN8 MRPL1 TTC19 CYTIP AOAH VEGFA CMSS1 PID1 TLR5 ACSF3 UBTD1 IQCC NANOS3 ZNF768 MRPL4 EPM2AIP1 DNAI4 UBFD1 CFAP418 C12orf76 PM20D2 DXO LSP1 KLHDC2 TMEM17 STRBP TCTN2 TIMM9 USE1 FLVCR2 MS4A4A LARS1 PDCD2 SNRNP48 TBC1D16 CDAN1 ASGR2 TARS1 ALS2 KPTN PA2G4 SLC17A9 ZNF195 CCDC62 CUL9 ITPR2 NUFIP1 SPATA24 NAP1L4 FAM228B CUTA MYO18A ZNF554 POLR3G PTAFR TTLL5 FOLR2 LIPN CHCHD3 PIP4K2B TAF6L ENTR1 MEX3B SRGAP2C MYL11 RSL1D1 IL17RA L3MBTL1 ARHGAP31 ACBD6 FTL GCSH PPIL6 BDH2 CDA MLLT11 TBC1D32 WRAP53 JDP2 FUZ DDX51 ATXN1 CPSF6 ST3GAL3 ZSCAN2 NAGA ZNF496 TEC S1PR3 LZTFL1 PTOV1 TTC27 ZDHHC9 TYW1 PIK3R5 MS4A6A ZNF431 RSAD1 SEPHS1 BTF3L4 CDKAL1 RUVBL2 ODF2 LYN AFG1L LMF1 KLC4 KLF4 TASOR2 GPT2 PRKACA EXOSC10 NUDCD2 MIPEP ZNF771 ANG ADA RNF144A THBD MCU P2RY13 ATG10 PPM1M SNX32 ZNF461 TATDN1 TSPAN14 ARHGAP26 FUBP1 ZCRB1 COL24A1 ZNF738 TMEM178A ZNF71 ZBP1 RBFA KRI1 CLEC10A GYG1 ZNF48 TOP2B DESI1 TICAM2 ANKRD28 PLEC CCP110 TAF1D EID2B FCGR3A LRRC1 ZNF273 NEK11 NRL CCDC14 TNFAIP6 TAF9 ZNF251 BCL6 FAM185A TEX10 BCR TGIF2 AIMP1 TIMCC EPHB2 KLHDC1 KREMEN1 ZNF675 ZNF605 SIGLEC5 LILRB4 ANKRD16 ARMC5 NPRL2 MDFI NSMAF TPD52L2 PIK3C2B AK9 PSPN ZNF165 SH3BP2 COQ4 SETMAR TEX9 CCT7 EFHD2 KIAA0513 CDC42BPG DNAAF2 UNK ZNF114 GNB1L MAP7D3 RIBC1 TSPO ZNF587 PTDSS2 ERMARD UNC93B1 SLA MYOF CEP76 RUSF1 PRDM11 GOLGA8O SLC49A4 USP3 LRRC23 MKS1 SUGT1 ASAH1 CLEC7A ZNF84 TMEM170B RETN C2orf15 S100A11 CR1 BST1 SIGLEC14 NPIPA7 TMEM222 TLR7 ANKRD46 SINHCAF PLCL2 PABIR3 EEF2K TNNI2 COQ6 NLE1 TRMT44 KAT6B ALDH18A1 DENR CCDC191 HIBCH SULF2 ZNF284 IFT38 DCAF4 ZZZ3 SLC37A2 ABHD14A CCDC106 TMEM220 MAP1A LSM7 AFG2A TARBP2 DHPS PLXNB1 SPOUT1 PHF14 ZNF660 FTH1 PRKRIP1 CHD9 ZC3HAV1L ZNF280D TICAM1 PAQR3 IPO5 ARPC1B RAB39A MAN1C1 HLA-E ZNF443 PTCD3 DNAL4 ANKRD39 RRP8 YLPM1 NGRN RGS10 HCLS1 CREBZF ABCA2 ADAM9 AP4M1 FBF1 NUDCD3 CHST12 SCARB1 GTF3C5 XTBD1 SOCS7 SIGLEC16 ZNF703 NAALADL2 PKD2L1 INTS11 DUS3L CYRIA SLC2A3 WRNIP1 SNRPE FBXL19 FAM193A PPHLN1 FANK1 ZNF549 SCFD2 CCDC180 DDX1 SLC31A1 ZNF680 CABIN1 IL1RN PPOX ZNF345 EXT1 DOCK7 GLT1D1 PGLYRP1 CD93 TARDBP FARS2 ACP1 AUH BCL7A ERCC3 GNA15 PACRGL ANXA5 PPAT MFSD2A OTUD6B MIB2 LRRC41 KAT2A OTULINL TMEM120A RBMX C9orf43 NIPSNAP1 TOM1 LSM2 ZNF610 PDE4A FCAR MYBBP1A F5 KCNE1 BAHD1 OFD1 ENC1 GPAM ABCE1 DHRS11 APPL1 CTSL RHOG IFT172 ANKMY1 GTF3C3 EVI2B MGAM MAP3K3 RRP15 WDR73 DALRD3 RAB40B CCT4 TNPO2 NEK5 CXCL16 RUFY2 OCIAD1 ZCWPW1 FNIP2 ZNF497 GPSM3 INKA1 HLA-F ZFP62 SLC25A38 ZNF69 TRIM7 ZNF891 SPAG8 VIPR1 ZC3H7B SLC25A14 NID1 PIGO LRRK2 PDCD11 ZNF708 ZNF121 DYNC2I1 PDXP WDR27 SLC39A3 AKT2 ZFP14 KDSR MS4A7 WDR75 CIMAP1B PNPLA7 ZDHHC23 TUBA4A ZNF33B CYB5D1 MYO9A TYROBP BRI3 PIGG ATAT1 TTC3 C5AR1 POLR3D CDC16 DYNC2LI1 GATC ARRB2 ZNF22 PWP1 ADAM8 CORO7 BTF3 RBP5 ZC3HC1 GGTA1 POLR1D GRPEL1 MBD2 IFT81 RABL2B PTK7 ZFP36L1 PDK4 GPC2 ABCD4 PGAP2 CD4 POMT2 PDE6H PRMT5 QPRT SND1 EXTL2 IFT140 IFI30 CUL7 NIBAN2 IRAK1BP1 CDH23 TRIM68 RASSF1 TRIM65 ILF2 NUP133 ZBTB7B ZNF846 TCERG1 ZNF428 NOXO1 KPNA5 SPTLC3 RBM47 P4HTM TBC1D19 SNX21 COX11 LILRA5 ACSL1 SCRN2 PRPF39 DBF4B SLC25A42 EML4 PADI2 RAD17 TIMM13 ABCC1 FAM3A MRPL45 FCER2 CREB3L2 MNAT1 ZNF574 RCN2 CREB3L4 LY96 HMGXB3 SERPINB2 EHBP1 SLC8A1 PSD2 RGS9BP EEF1AKMT3 GPR84 MATCAP2 CMBL HORMAD1 IFT46 ZNF519 CLEC4A GABBR1 SMIM17 NAA35 ATXN7L3B UNC119B S100P DAGLA OGFOD1 ABI3 RNF220 PECR ZNF573 PLA2G7 SPACA9 SBF2 MROH8 DNAAF4 FAM227B KICS2 METAP2 ABCB7 HINT1 ERI3 ACTB ALOX5 PMM1 UBXN2A PMFBP1 CERCAM PRRC2A LILRB1 CNIH3 TIMM50 SARDH PELP1 MNDA ZNF664 SCAI IP6K2 ZNF512B UBIAD1 SORT1 RTKN UGCG KCTD12 NT5C DIMT1 BBS9 DPH1 ORMDL3 PIH1D2 TLR1 ZMYM4 BMAL1 PPP1R18 SLC35A3 EIF3B ZNF569 SMYD3 GPSM1 NREP BMS1 ELP2 CEP41 CLEC4E ZNF280C ZNF618 MORC2 ACY1 UBXN11 RFX7 HFE NAT14 GPCPD1 LILRA2 IMMP1L GPN2 MRTFB NOL6 FARSA CHST10 NLRC4 FGL2 RBM10 DROSHA DARS1 AMBRA1 HTRA2 UBQLN4 ZNF263 SIRPB1 GPRIN3 HEXB QPCT TPP2 LGALS3 IFNGR2 MRPL32 SGF29 INO80B PCNX4 SPECC1L YWHAQ MEGF6 IL1R2 POU2F2 DDX27 MRC2 MRPL42 CLNS1A DHODH FUNDC1 ZNF629 SLC27A5 TIAL1 BYSL MPHOSPH10 DGAT2 FAIM VDR ADAM19 SIGLEC1 UBA5 MPRIP GNGT2 SLC24A1 OSGEPL1 ZNF813 PTPMT1 ZNF260 ZNF713 CCR5 YDJC SRA1 FOCAD GLTP SCML1 TXNDC2 TEKT2 CEBPD FBL FCER1G MAFB SET ZNF10 NDUFA5 PSAP NPM2 RABEPK AGAP9 PAIP1 RNASE1 CEP290 TIA1 DEDD2 FPR2 CXCL1 SRGAP2 BTBD2 KDM7A AGFG1 IQCB1 HDAC2 RNF214 PTGR2 PEX10 TARS3 NOL11 ZNF385C SLC7A7 APEX1 HSPG2 PRMT1 ZC3H8 TFDP2 ZDHHC8 PBRM1 ALG9 ASAP1 KLHL23 CRIPT KCNMB1 ZNF852 HLA-DRA TDRD3 TAGLN GPN1 DDX54 ANAPC7 TM7SF3 ZFP28 PLAGL1 SRSF3 COMMD7 TMEM94 TRMT13 MTMR14 SIGLEC7 QPCTL TSTD2 LILRA3 MPEG1 BCL2L11 CCDC102A INPP5E JAZF1 BASP1 BCL2 CLSTN3 MSR1 PLBD1 SGK1 ZKSCAN4 SUGP2 RPS3 COTL1 EPB41L3 FAM216A CD40 MARCKS TNNT1 KLHDC10 ITPRIP BBOF1 MEMO1 LACTB C1orf162 GRINA SPIN2B CASP5 ZNF138 CPAMD8 GAMT FTO NKAPD1 DDX31 NAMPT GDF9 CFAP298 RAB43 FAM151B HACE1 HPS4 LMTK1 CEP57 UPF3A RHBDF2 SGK2 CD200R1 OSCAR MISO1 PPIP5K1 RCN3 UBTF ACACA SSBP3 C20orf96 RAPH1 TMTC4 CARMIL2 PRR22 RPS26 KIF9 GTF2I GOLGA8J SIRT3 DUS4L AUTS2 THOP1 BRIX1 RPAIN CIZ1 OGFR SPATA7 CTSH CFAP68 MAT2A CFP EIF3M SNN DNMT3A PRSS57 MPHOSPH9 BPTF TNRC18 PLIN5 TMSB4X ZNF517 DOK2 ZNF425 EIF2D CPM EHBP1L1 PRMT7 AMMECR1L GUF1 LILRA6 CYRIB MMP8 PTPRJ GNL3 EFCAB7 PLXNA3 POLR1C NADK ZNF596 GPLD1 UBE2D1 CD68 SPPL2B PRDM15 MRPS25 CASD1 MAPKAPK5 SPNS3 ZNF320 NSUN4 EEF1AKMT2 IFNGR1 KIF27 THOC1 IFTAP BPHL ITFG2 MOK RDH14 MTMR2 GPR155 TSPYL4 RPAP2 ABCC3 NINJ1 LRP1 GASK1B OARD1 NOP14 CTSB ZFTA MMP25 ADA2 IARS1 TLR2 TNFAIP2 ITGAX SMURF2 SDC3 SRSF2 ZNF761 RHOU KHDRBS1 BMP1 PPME1 CD14 POLG2 IL4I1 NPIPA2 GNS ZNF45 TYW3 JADE3 TFB2M FASTKD2 HMOX1 SAT1 ZBTB35 ZNF875 PSRC1 PATZ1 TUBGCP6 C1QB WDR19 QTRT1 ENDOV BLVRA PFDN4 RCC1 CHD4 TMX2 SRSF6 ANAPC5 RGS19 PDCD2L ATP6V0A2 DYSF OSBPL7 PEBP1 HSD17B8 USP20 ARMC9 FCGR2C KIF3A EIF3J NFAM1 FN1 NPM3 URI1 CRISPLD2 MTHFD2L BEST1 NOP56 NEURL2 HSH2D ACSM3 SERPINA1 HP TASP1 GRN AEBP1 USP46 FBXW9 CCR2 RPGRIP1 TMEM63B IQCK METTL8 SLCO4C1 CD300C THADA C9orf85 SPIN1 BCKDHB DMAC2L PELI3 PLD2 FCGRT FAM13B SPNS2 INTS14 ZDHHC24 NOTCH2 SMARCA4 CERS6 SCAP SEMA4A VOPP1 TRMT61B KIAA1328 SEC31A CAMK1 DDX10 NOLC1 DNAJC1 TBC1D9 COQ10A ZNF792 FCGR2A VCAN DRC8 ZNF446 HLA-B ZNF888 RANBP10 CEP57L1 ZSCAN30 PEX26 ENTPD1 DHX37 TMEM127 TUBGCP5 ADARB1 ZNF107 CAPRIN1 SNRNP70 EFHC1 TESPA1 IL10RA DPH5 SOX4 DEPDC7 AQP9 GNPDA2 RBMS2 TP53I11 DPCD RPL10A ICAM1 TAGAP UCK2 MAPK13 S100A6 LIMA1 EXOSC2 NLRP1 PPFIBP1 ATL1 UBE2E1 PKIG CBFA2T3 NUMBL DISP2 PNPLA1 INTS1 SNX18 DPY19L4 SAMD13 USP48 WDR46 GATA2 CTPS2 GRK6 OLA1 CLIP2 LMAN1 DPH2 SF3A2 G0S2 UFC1 ECE1 NADK2 PPP1R14B ACIN1 ASMTL ST7L ZBTB12 GTF3A GANAB UQCRC2 C19orf44 ERGIC3 IRF2BP1 ARAP3 KCNJ2 VPS37C TOGARAM1 MYD88 NUDT17 ADAP1 TMCC3 ZNRF1 LTA4H PRPF6 YIPF2 TRNT1 TMEM154 SNRPD2 FLOT1 RCN1 ANKAR TRIM28 MRPL3 TRMT61A HLA-DPA1 WDR6 SLC60A2 SOX12 CNPY2 TCIRG1 GPR137B NHP2 PKD1 ADM CCDC171 JUNB GLS PHF7 DDHD2 PHC2 APOBEC3A SLC41A3 AGTRAP MAST3 ZNF85 SYNCRIP CD48 ACAD11 NOB1 MLLT10 ZNF764 PAPSS2 SAAL1 GSE1 MIX23 GOLGA8R HPSE LRPPRC ZNF17 PILRA TCTN1 CD86 IGSF6 DENND11 FAM20A PGM2L1 ZNF175 CEACAM8 SMARCB1 C5AR2 DTX4 ZNF749 SCMH1 GPR135 XPOT CSPP1 SKIC3 SMARCE1 SCCPDH TARBP1 BMI1 FAHD2B NOD2 PHOSPHO2 GPBAR1 FIP1L1 DIDO1 UTP14A RIN1 SORD PBXIP1 ZNF600 ITPK1 RANGRF SHF ZNF571 STMN3 LPAR4 CPAP PXN NAF1 FPR1 HERPUD1 CTSW RPL7L1 LYRM7 COPG2 CFAP251 CASP2 CNNM4 ADAP2 ZNF439 BCL2A1 PFKFB3 DMAC2 LRRC46 CEP89 PKD2 ERCC6L2 TMEM201 SUMF2 RBM28 CLEC6A PRPF40B MYO1F ALKBH2 SLC25A29 HNRNPA1L3 ZNF550 ARGLU1 MDN1 CCDC97 TYMP CAAP1 ZFP82 OGFRL1 RPL22 MEGF8 ZNF671 SLC15A3 NUP88 ZNF491 DNAAF8 EEF2 C2CD3 SPICE1 ARG1 ANKRD13B ETAA1 RAI1 SLC46A2 CCDC120 BBS5 HNRNPA1 IL6ST WIPI1 GRK4 FBXO36 WDR35 BAG3 EXD2 MED12 ZRANB3 SH3YL1 PPFIBP2 RGL1 SLC37A3 S100A8 SPI1 HSPA6 CFAP119 TTC5 ZFP36 VSIR KIAA0753 HEATR5B TCF12 CRTAM MOB3A PRR4 KATNB1 GKAP1 CDC42EP3 LAS1L ZNF785 PDS5A NFYB NOP58 SLC9A9 TBC1D2 TIGD1 MTNAP1 IER5 ZBTB7A GTF3C4 ARMH1 DKC1 ARHGAP24 VPS51 KCNQ1 PCED1A MAP2K5 STXBP4 CD300LB GRHPR PPP1R16A SH3BP5 METAP1D TNFRSF1B CLEC5A ANAPC1 ZNF93 MRNIP FXYD6 POMT1 ZSCAN29 LIG3 STARD8 ARSG DLG1 CDKN2B GPR174 CTSD ZNF467 GARIN5A DNAJC18 CD101 LNP1 HMG20B NIPA1 ZBED3 NUCB2 ATP2C1 TMEM242 MPZL1 UQCC6 TSPAN3 IER3 LST1 TMEM67 ZNF76 PROB1 MAP2K1 PSMG3 ZNF416 MCAT BZW2 BRWD1 CACTIN GPHRA ARL16 TFEB ZBED4 KDM1A

Column: 12885_2025_15272_MOESM3_ESM.xlsx-Supplemental_Table_5-Differentially_expressed_marker_genes_defining_clusters_in_Fig_4A
Genes (600): PLAGL1 RGS2 TSPO LSM2 SRSF10 PSME2 QPCT NASP MZT2B AIF1L NDST3 TPX2 RCN2 BLVRB TYROBP SNRPG RHOBTB3 H2AX SSBP2 PSMG1 CKS2 TXN DUT LYST ALYREF C12orf75 GLIPR2 ODC1 BIK CACNA2D4 NR4A2 SYPL1 RUFY1 ATAD2 LILRB3 CKB RAD51AP1 GYPC DNMT1 IL13RA1 CLEC10A SNRPA1 SERPINA1 RSL1D1 NIFK GADD45A GNS PCNA RBMX HSPA8 CD9 GTSF1 MS4A7 CFAP68 GTF3A EIF3D ZNRF1 AOAH GGH DUSP2 MARCKSL1 CD68 CIMAP1B HSP90AB1 C1QTNF4 CD93 AKR1C3 IER2 NUDT1 TTC3 GINS2 C5AR1 PHF19 CPVL ANGPT1 ANAPC11 TNFSF13B TK1 GUCY1A1 UBE2T MACROH2A1 PEBP1 PIK3R1 C19orf38 EFHD2 CCND2 NPM1 ISYNA1 RHOH CD3D PTPRE IL17RA CDK6 RAB31 GIMAP4 PNRC1 CASP1 TUBB EGFL7 TSC22D3 CLSPN FGR ANXA5 CBX5 IGFBP2 UBE2S PRDX6 PTPRC IGLL1 STXBP2 SGK1 CYTL1 GRHPR MZB1 NICOL1 PHB1 BIRC5 CD300E MTF2 PRMT1 CCNB1IP1 STMN1 CCNG1 RHEX SPRY1 PPM1G CTSB ACADM RPL5 LY86 DHFR MIF SNRPB FABP5 NUP214 SLC25A3 CACYBP OCIAD2 RRM1 FCER1G HELLS SNRPE ANP32B PA2G4 DMXL2 LRRK2 CD37 CFP UQCC2 CDCA7 NUCLEOLIN RPA3 SMC4 S100A12 MCM5 FEN1 FTL CSF1R NPC2 LSM5 AHNAK BRI3 KLF2 SRGN NINJ1 DENND6B NME1 CD163 SDCBP UHRF1 PILRA JUP KRT18 CD14 MACF1 IL10RA BRI3BP CTSD MRPL57 LDHA XRCC6 HMGB1 VCAN ITM2A TUBA1B ZFP36 PLBD1 HSPA1A LMNB1 PPP1R14B SAT1 PRKDC LGALS3BP THEMIS2 SLC38A1 LGALS2 IMPDH2 NMI RSL24D1 SERPINB1 CENPV EEF1B2 FOS SMC2 COMT OSCAR TAF1D PIGP PAICS DTYMK ASPM DCTPP1 CXXC5 PSTPIP1 AGTRAP TYMS LTA4H PSMA3 HINT1 PLPPR3 H2AZ1 EMP3 CENPM CLEC12A CCT4 F13A1 STOML2 RNF220 GLRX JAML GPN3 SLC16A3 FCER1A CARHSP1 SOX4 AGXT DNAJC1 CR1 CDT1 PNN CCT3 PFKP ODF2L EVA1B KLF6 UMODL1 CLEC7A ALOX5 SPARC C1QBP GIMAP1 PPIB GNPTAB CEBPB CTSS CDK1 JUND HSPA5 ARMH1 MPO H2AZ2 APEX1 ZNF428 IER3 GPX7 NUCB2 BST1 MCM4 SNRNP25 GNA15 SLC7A7 SLC2A3 TNFSF10 OGFRL1 CLIP3 IFI30 HNRNPA1 CCT2 HCST MCEMP1 RNASE6 CDA EVI2B BRCA2 CD69 PSME1 CSTA SKAP1 RNASEH2B GLUL LRP1 CCT8 DUSP6 PTAFR STAB1 TSC22D1 LMAN1 BZW2 TKT RASSF4 NUCKS1 YWHAQ FKBP4 CTSH CDK4 JUNB S100A10 KIF22 HSP90AA1 GPSM3 PMAIP1 HERPUD1 VDAC2 PADI4 SNRPD1 WASHC1 AP1S2 ALDH2 GNG11 HSH2D DEK BAALC FYB1 CENPU CTSW H4C3 GFI1 COBLL1 PRSS57 SDF2L1 MYO1F SULF2 FLNA CLEC4A TUBA1A CD47 SAT2 BTG1 STRAP KPNA2 HSPD1 TAGLN2 RBBP7 IDH2 ZWINT CST3 CLNS1A CAVIN1 BNIP3L VAMP5 EIF2A MANF PTGS2 CLEC11A ZFP36L1 TGFBI FOSB EPCAM SNRPF MN1 IGSF6 MCM6 NAMPT NCF2 CD96 MSRB3 EIF3E CCT7 VDAC3 PLXDC2 CENPX NOP56 ELANE FGL2 MCM3 POLR1H CAST USP1 GCSH CYBB MEGF9 RAMP1 NCF1 FCGRT MSRB1 ASF1B RNASEH2C S100A11 CD99 MEST TNFRSF1B RETN PARP1 LSM4 EMILIN1 LY96 PDCD5 CCPG1 TOP2A CD4 CST7 CD34 MYC CDC123 CENPW MCM2 NOB1 SRM MRPL51 SAMHD1 S100A8 ADRM1 MCTP2 PRTN3 NUDCD2 ITGAM TXNIP RXRA ZBED11 JUN RPL31 MCM7 MCL1 CDKN3 SRSF2 RARRES2 IL1B LTC4S CLDN10 RRM2 SEPTIN6 CD200 DOK2 PDIA6 EIF1AY TFDP2 CD86 RANBP1 CSTB NPW ADA2 CARD16 AZU1 SLC39A3 AK5 CCDC88B HMGB2 ANXA2 PHF14 RNASE2 SLC11A1 NUDT5 MKI67 SLC17A9 SSBP4 EBPL PSAP CALR HCK DUSP1 CD300LF ERG LSM3 LYZ SMYD3 KIF11 LST1 HSP90B1 TSPAN13 SMC1A LDHB SYNGR1 S100A9 MLEC CXCL8 GRN ZNF22 SCCPDH KDM5B HMGN2 CDC42EP3 MTMR11 GIMAP7 MAD2L1 DNAJC19 NME4 IL18 PLAUR ST18 ITM2C RTN4R CKS1B BCL11A HPGDS KLF4 ETV6 NPR3 PNISR NGLY1 RHOB SERPING1 PTTG1 SELL NREP CCNB2 EIF5A GPBAR1 VSIR SIVA1 SPINK2 RAB7B DDX39A EZH2 TMIGD2 LRRC25 SATB1 HNRNPAB PCLAF PLIN3 CENPF CCNB1 PLEKHA5 AURKB DNAJC9 ESD KIT ENHO TUBA1C EIF4A2 ANP32E CENPK XBP1 FBXL5 PDLIM1 HMGA1 BCL2 LUC7L3 INKA1 LY6E MAFB NUSAP1 KIF20B SSRP1 CEBPD CCR1 ECM1 ERH RAN BRCA1 UBE2C MYL6B ZFAND5 FAM107B P2RY13 SMIM24 BTF3 MZT2A FAH RAB11FIP1 ITGA4 C1orf162 MS4A6A MPEG1 OLA1 S100A6 TYMP PLAAT4 TMEM106C CD36 MYO1G HSD17B11 LSM7 S100A4 FARSA CPXM1 TCP1 MDK PHB2 TM7SF3 IGFBP7 SLC15A3 LGALS3 TMEM170B HMGB3 PRSS21 ALOX5AP ACY3 TNFAIP2 MNDA TRH KCNK17 ADA TUBB4B KCTD12 ZFAND1 OSTC HSPE1 LGALS1 AGFG1 ITGB2

Column: 12885_2025_15272_MOESM3_ESM.xlsx-Supplemental_Table_5-Differentially_expressed_marker_genes_defining_clusters_in_Fig_5E
Genes (1601): CHCHD10 DYNC1H1 SELENOK SBDS ARID4B LY96 PREX1 CAVIN3 RALA DESI1 CPEB4 TMEM176B LTC4S RSU1 COMT CD36 ITM2A PTPN6 SERBP1 TPM4 CCDC25 MSRB2 LILRB1 PROK2 ATP8B4 REST CXCL3 SOX4 WDFY2 HIGD2A RAB31 SIRPA DUT RPS2 GGA1 TERF1 BST1 ATP5MF PLAC8 CAMLG TRH LRRK2 ATAD5 ZDHHC20 TMEM170B SRA1 TNFSF9 ATP6V1G1 AKIRIN2 KRR1 EIF3E HLA-B SDC2 RNF213 PPIB BTG1 IRF2BPL OSGIN2 IFRD1 PDE4B CD53 TRIB1 CIAO2B POLR2I MCM7 RPL10A ATF7IP2 EIF3H NDFIP1 COMMD6 PPP1R15A FPR1 TUT7 IL1RN SCIMP ATP6V0B PNRC1 MYO1G IFT20 LDHB HSPD1 ABHD2 SNX9 PNISR VPS28 ZNF106 HSP90AB1 PTTG1IP RESF1 FNIP1 RNH1 RAB8B SP110 FLOT1 BAHCC1 P2RY13 MYD88 AREG FUT4 SLC38A2 GRN RPL3 CD163 ARHGDIB PSTPIP1 NAA50 ANKRD28 CR1 STK17B MT1X EIF3D TP53I3 PLAUR PLEKHM2 MMP24OS ZFP36L1 TRPS1 N4BP2L2 CYCS OCIAD2 HERPUD1 LSM6 PRR13 TNFAIP6 KCTD12 EEF2 MSRA ITGA5 MTMR11 COXFA4L3 NUCLEOLIN PSMA4 CAPZA2 CTSB SMC2 RPS6 TCF7L2 RND3 BCL3 AIM2 ECH1 ASAP1 FOLR3 COA6 MGST1 ZNF326 FABP5 TOB1 BSDC1 TRMT1 PRDX1 DNASE2 ITGAL CNOT1 CST7 TMEM205 HNRNPD LYAR NDUFC2 CXCL8 GYPC RAB13 GNAI2 IGFLR1 CDC42EP3 LRRC25 KLF3 TMT1A TLR2 CYTH4 HLA-DQA1 COTL1 ELL2 CD1D PIK3IP1 RASGEF1B CCDC59 HCK SUMO2 LAMTOR4 NUCB2 GNA15 BLVRB SERPINF1 MRPL52 CUTA RAB37 CTSL CTSC OXSR1 NFKBIZ IRF8 MRPL14 ARID4A RPS3 MS4A6A BRK1 SAMSN1 NUP214 SNX6 STK26 OSTF1 FCGRT NDUFA1 NUCKS1 PRSS57 RAMP1 ZBTB7A PTPN18 RPL30 IL18 SYNJ2 MS4A4A SSRP1 CD69 LMNA TNFRSF1B PPP1CB RUNX1 ATXN1 GPR183 CACNA2D4 ARHGAP21 COX5B FKBP5 DBI GSTO1 LSM7 MPO UCP2 RNF145 SEPTIN11 USP3 NOP10 BDP1 AP2S1 GNS ZMIZ1 CD52 CD68 SLC2A3 TSLIG1 CCL3 TGFBI C19orf53 DYNLT1 RBPJ CAPNS1 RGS18 RAB8A HMGN2 THBD MX2 SRGN TNNT1 MFSD1 MTURN MLEC MAP4K3 CD48 ARL2 UBE2L6 USP12 ACSL1 MRPL57 FFAR2 PCIF1 ATP5ME TARDBP LTA4H GOLGA7 MS4A7 PTP4A2 TMEM230 TFPI RCSD1 DOK2 FYN ROGDI H1-4 MAP4K4 ITM2C THEMIS2 NHP2 BCL7A SPCS2 SEC11A TGFB1 HOPX TAF10 CITED4 RNASE2 PDCD4 RPL35A RBX1 PHLDA2 SKIL FCER1G KRAS CHMP5 DNAJB6 GAS7 DUSP1 FCN1 CHCHD5 EIF2AK2 C3AR1 MALT1 GGCT VASP H1-3 ALOX5AP RB1CC1 TARBP1 SPRY1 ATP5MC1 MYCBP2 FAM20C PDXK MIDEAS CKS2 TLE1 LCP1 UQCR11 PFN1 PYCARD ARL6IP5 OTUD1 IL13RA1 NOP56 CLEC4E SNRPE FAM107B TMSB4X SLC6A6 WAS SLC2A6 SET GABBR1 PRMT2IP AQP9 ARHGAP30 LILRB4 SERINC1 ARL4C ARRB2 RPS27A IGF2R PET100 MTIF3 ID2 ATP5IF1 ATP6V0D1 EP300 AHR NEDD8 HMOX1 PCNP NASP RASSF4 EZR NPM1 LCOR EIF1AX CNIH4 JAK2 SHTN1 CBX6 LGALS1 GMFG SAMD9 ARF6 ENAH HMGB2 SECTM1 FUS HLA-DRA S100A12 SRSF10 CD74 GM2A MDK BACH1 GRINA CAMK1 BCL11A IFI44 CKS1B SRP9 AGFG1 MGAT1 CENPU NOP53 RAB10 EAF1 LAP3 HLA-DPB1 IFIH1 MAFG CYRIB CRISPLD2 PDP1 IFITM2 TYROBP CSF2RA GIMAP4 MT-ATP8 MRPL41 LRRC58 LUZP1 MRPL33 FGR PPM1G SRSF11 AOAH EIF1B IFI44L UBE2R2 CAPN2 SGK1 CARD16 AMD1 ATP5PD BANF1 NOP58 REEP5 IDH2 PARVG WASHC2A RHOB CORO1A CD14 ATP5F1E CNPY3 FEM1C GLRX AGTRAP PNN QPCT TPPP3 ZCRB1 MTARC1 CYTL1 BEX3 CDKN2D EIF4G2 ITGAX MED30 WARS1 FURIN MTLN FYB1 DNMT1 POLR2K HMGN1 IGLL1 UBE2S BTF3 IK TFDP2 CSTB PSTPIP2 TM7SF3 CD300E ERICH1 WDR83OS IGSF6 SRSF7 PSME1 CKAP4 HMGN3 MT2A ADM C11orf96 CPD TRIM38 ODF2L MRPS5 SHISA5 H2BC5 CDV3 TXN STAT3 PEBP1 TPI1 F5 TMEM123 RPLP0 RPL7 TAF1D ARPP19 RBCK1 NRIP1 OAS3 IFI6 SNX10 RCN2 RPS3A SERPINA1 HSPE1 DNAJA1 SMIM24 CD93 SMARCC1 CBR1 FOXO3 STRAP RIF1 LSP1 GIMAP1 EIF3F COX8A MXD1 N4BP2 H1-10 PGM2L1 FMNL1 ISG15 TXNIP BLVRA NKG7 RNASEH2B CLEC4D INSIG1 DNAJB1 PSMA6 BCL2A1 RFLNB TOP1 PRKAG2 JAZF1 SH3BGRL3 RIPOR2 PRP4K LRP1 RRAS OAT S100A4 BNIP3L MRPL51 MIDN PTK2B PLBD1 SNRNP70 SYK NT5C3B PLAAT4 DDX21 ATF3 SLC7A7 FBP1 CCT3 CD9 BEX4 STMN1 CAP1 PHF3 VDAC3 ZNF267 WDR49 HLA-DPA1 SLC11A1 FTH1 SYF2 CCT5 ATP6V0E1 HACD4 BID EEF1G ZNF503 IGBP1 NCF2 MYB KCNE3 ZYX PRNP ITGA4 ACKR3 STAC3 ASPH JDP2 MCM4 ZBTB16 TSTD1 STK24 JUNB NME4 POLE3 FBL CD151 LILRB3 CD55 IQGAP1 GCA ATXN7L3B EIF2A TIMM13 SCAND1 PTX3 NCF1 ANXA1 MCL1 SPINK2 LAT2 GSTP1 ZEB2 ATG16L2 HNMT NOCT NPW HBEGF GNA13 DMXL2 NDUFB2 ATP13A3 PIN4 CITED2 ATAD2 MEST LILRA1 H1-2 MTCH1 DOCK5 NDUFB3 IL1B MYL6 RELT TNFSF13 IFI16 HSPA5 SLC25A3 EPN1 ZFAND5 IP6K1 GPAT3 RPS18 PTAFR PPDPF SLC24A4 H2AZ1 TNFRSF10B CMTM6 HAVCR2 LRPAP1 PSMA7 RPGR MYL12A TPR CPPED1 SLC25A5 MZT2A IL10RA MIS18BP1 MAPKAPK2 WDR48 CHMP3 KLF2 ERLIN1 OAS2 EHD1 LYRM2 SELENOH THBS1 CREB5 UBE2J1 EVI2A HLA-A RPS5 LILRA5 BLOC1S1 TBCA IL3RA TENT5A SMAP2 AAK1 NMI SRGAP2 S100A16 DDX24 ATP2B1 NPC2 JAML H4C3 NPTN GNB2 ARPC5 PRMT1 PTPRE NREP C2 CNTRL TSC22D3 EREG CYTIP EZH2 CCPG1 ZFP36L2 SMOX ZC3H13 IER2 LGALS3BP LYN GPRIN3 IRF7 S100A8 GPCPD1 IFI27 SOD2 JUN AKR1C3 DYNLRB1 TRIM28 SNX18 SLC8A1 MICOS13 LRG1 ENY2 KLHDC7B PLEKHO2 NICOL1 CD4 ATP6V0C MT-ND2 EIF5 MYH9 HSD17B11 PARK7 CIRBP METTL26 IQSEC1 PSMB10 ST13 ANKRD36C SCO2 TPST1 COX7B RNF125 FAM89B COX6B1 SKAP2 UBXN11 ADD3 ZFYVE16 KDM6B CCDC88A CHST2 PTGER4 IRF1 C1QA PTAR1 NPDC1 H3C4 SDCBP DDAH2 NDUFA8 RB1 CMSS1 GBP2 CFL1 NAGK HLA-F RAB11FIP1 H2AJ ATP6V1B2 SIGLEC1 PTEN GSR PUM3 POU2F2 RSL24D1 DYSF QSOX1 IL6R MX1 STXBP2 PLK2 RGS1 EVI2B PIM3 TRAF5 GTF2I RPS4Y1 XRCC5 ARL4A XAF1 VNN2 IRF2BP2 MBP PTPRC FCGR2A MACF1 B2M LAMTOR1 TRA2B ILF3 PCBP1 GIMAP2 CAPG IL2RG RBMX CORO1B IFT57 RCOR1 CLEC2B NINJ1 NKTR VPS29 DYNC1I2 GASK1B LAPTM5 SNRPD1 YPEL5 VSIR ICAM2 TMEM70 TIMP2 TMEM50A EGR1 GATAD2A ZNF292 FAM50A CYBB GAA CNOT6L SIGIRR PLSCR1 PPIF SYNGR1 TLE3 TMEM219 ARRDC3 PHACTR1 CPVL RBM25 PSME2 CENPF CTSZ TARS1 IFNGR2 MRPL54 CXCL16 ANXA5 WDR1 RALGDS TGOLN2 NCKAP1L ROMO1 TCEA1 PIK3R5 MS4A4E GZF1 HNRNPA2B1 UBE2D1 UBALD2 IL1R2 CXXC5 ELF2 EIF3B HSPA1B CACYBP SDE2 RNASE1 TFRC BST2 SH3BP5 TSC22D1 PRELID1 USP22 PRDX5 CDK6 LMO2 PCLAF DNPH1 SPN ZBTB43 TESC CLIC4 CSTA PHB1 NAPA PHC2 PA2G4 RIOK3 HERC2 BRI3 PARP14 IFIT3 MYO1F CASP4 SRRM1 PLEC BAZ1B NENF TLR4 ADAMTS2 DCP1A POMP SLC16A3 TSPO CCDC85B ZFAND1 PSMB3 CCDC69 IFITM10 MTSS1 GAMT ARFGAP3 TNFAIP2 CD82 P2RY1 B4GALT1 ITGB2 NACA HK3 PLK3 CCL7 FGL2 DTX3L POLD4 LUC7L3 UNC93B1 BAALC CLEC7A NDUFS5 CD302 KLHL24 SPTLC2 RABGEF1 MARCKS TBXAS1 P2RX4 DPYSL2 CPA3 NDUFS7 NCF4 STMP1 NXT1 PILRA GSTK1 TLN1 DCTPP1 NEDD4L LY86 VIM CD81 TAP1 EID1 EHBP1L1 AP5B1 DSTN MVP TMEM179B ANAPC11 HOOK3 NDUFS6 NDUFB5 LMAN2 PRXL2C MNDA TMEM59 C5AR1 ORAI3 RAPGEF1 RPL22L1 EPRS1 CAST H2AC6 TCIRG1 RETN HSPB1 CHD4 HIPK1 TMEM71 MPEG1 FOSB NSA2 GUK1 GADD45B PELI1 MDM2 GPS2 KGD4 LILRB2 ORMDL2 ATP2C1 RACK1 RSRC1 MAPK6 ARMH1 SEM1 GLUL RNMT CHMP1B CTSD BEX1 CTSA RPS27L POLE4 ATRX MAP2K3 PSMB8 ANXA2 HERPUD2 ATP5MG GABARAP SP100 PAICS NDUFB7 SLC43A2 GK5 ADISSP TREM1 EIF4EBP1 EMP3 H2AC25 H2AC20 MTHFS RTN3 UQCR10 TRIM22 ZNF655 PDCD6IP LST1 CSNK1D PARP1 HLA-DQB1 CFP HELLS FARSA HSBP1 SERF2 FOXP1 RNF19A ARHGAP26 FBXL5 GBP1 RGCC SH3BP2 SPIDR LITAF IGFBP7 GCH1 MAP1LC3B ZNHIT1 HMGA1 WDR26 COX6A1 RNASEK LAPTM4A SKP1 RNF181 NOSIP ATG3 AIMP1 CYP1B1 HTATIP2 CCNB1IP1 GADD45GIP1 H2AC11 PCNA RPS23 IL1R1 EIF2S3 FOXN3 PLIN2 CXCR4 IFITM3 RPL17 RAP2B ST8SIA4 NUDT1 DUSP10 SELENOW CEBPA SLA MRPL4 ANP32E ATP6V1F AKIRIN1 PARP9 ARPC3 NRGN CDKN1A AHNAK HLA-E HINT1 S100A10 MYO9B RPS25 KLK1 HPGDS PRDX2 FOS FCGR1A ANP32A HCST VAMP8 RBM27 MYL12B SQOR TCF4 TKT SLC25A6 TMSB10 HNRNPA1 MTHFD2L BASP1 ATOX1 SLC38A1 RPS7 IFNGR1 LYZ PDLIM5 PAWR DYNLL1 G6PD GNA12 TTC3 HDAC2 MAP3K1 MBD2 PHLDA1 MPC2 MXD4 ZC3H12A MRPL12 BZW1 DENND10 SLIRP APEX1 PSIP1 LAIR1 KAT6A LDHA HVCN1 CWC15 COXFA4 VAMP5 SERP1 RGS2 BLTP3B BEX2 C1orf162 CCND2 PICALM OAZ1 MSR1 KRTCAP2 ITGB1 PSAP CFDP1 STAT2 CASP1 SSBP2 STAB1 C1QTNF4 ATP6AP2 EIF3A SIRPB1 HIF1A EFHD2 CHURC1 PKM OSBPL11 SMC1A UBC PLEK BTG3 CYBA ID1 METRNL ARPC5L CCL5 HLA-DMA USP14 RPL23A ARLN VCAN STK10 MYADM FLNB CEBPD SETD7 MT1E LYST ORMDL1 AZU1 MID1IP1 EBPL FCGR3A GLIPR1 CRIP1 HLA-DRB5 KLF4 ACTB SCNM1 TMT1B BAX THSD7A NDUFA12 CSGALNACT2 DRAP1 IDS RNASET2 GPI GAB2 CTSW RNASE6 CHD3 SRM MAP3K8 CEBPB LIPA AKAP13 HSP90B1 BHLHE40 ESD STAT1 EIF3J LILRA2 HLX CAT C19orf38 PRKDC EMB NADK UQCRQ LAGE3 TRAPPC5 PPP1R14B ASAH1 GOLPH3 CDC42SE2 NUB1 TPP1 COX7C NLRP3 TRAPPC1 TPD52L2 SLC25A37 JUND PLXDC2 G0S2 BRI3BP PRSS21 CD37 SHFL NCOA4 GABARAPL1 SQSTM1 CORO1C HSPA8 BIN2 TGIF1 KMT2E OAS1 TNFSF13B BCKDHA FGD2 ARID1B DAD1 PSMB9 NPR3 IL17RA OTOF SPI1 ELOB SERPINB1 RIPK2 ANPEP HMGB1 NCOA7 TPM1 SERTAD1 STX11 HSPA9 EHD4 DST SNRPB2 HNRNPAB RPS26 COX7A2L SAMHD1 APOL6 ARPC4 IFI27L2 NRIP3 NAA38 AKAP9 ASGR1 AIF1 RAB5IF WDR74 NFIL3 MIF UBL5 REL SYNGR2 XRN2 CALM2 CCND3 EPSTI1 NAMPT ARPC1B CHP1 ZNF22 DSE H2BC21 MAN1A1 FTL RGS10 SPAG9 NDUFA2 TNFAIP3 PGD MAFB IRS2 RPL5 CDKN2C ZFAND6 NDUFB1 CDCA7 VNN1 CARD19 RPS10 CTSS SLC39A10 MGST3 AGO2 MARCKSL1 CDKN1B P4HB MIEN1 TMEM167A ZNF385A NDUFB4 TIMP1 THAP12 MPP1 SLC75A1 HNRNPU CALM3 VOPP1 SQLE EIF5B PCMT1 PMAIP1 RPSA PNPLA8 RAP1B NT5C3A CASP2 MRPS34 GNL3 HOXA9 ERP44 POLD2 TTC28 TNFSF10 MAP3K2 PLEKHO1 SINHCAF IFI35 DDIT4 PIK3R1 IRAK3 PTGER2 SAMD9L GLIPR2 CST3 CD63 PDLIM2 SUPT16H YPEL3 S100A11 EGFL7 PDE3B LHFPL2 STX10 HOMER3 RGS19 DDX60L NOTCH2 NDUFA13 ISG20 CHST11 PER1 TRIM8 HGF UBE2B SAT1 JARID2 OASL MECP2 CKLF DPYD APOBEC3A SRSF2 AP1S2 CDA SNN LAMTOR2 CDC50A RPS4X ZNF791 ATF4 SEPTIN6 ITM2B AK2 ADA2 NOLC1 LACTB CXCL2 VMP1 GNG5 CHMP2A CD83 LGALS9 HSP90AA1 BCL6 ETS2 TASL ZFP36 PCM1 DNAAF1 SELPLG CLEC11A CDK4 NDUFA3 LIMD2 C18orf32 H2AC8 CCL2 STK17A HECA TUBA1B VSIG4 HEXB SHKBP1 CYBC1 DECR1 CIMAP1B CALM1 EIF1AY TLNRD1 UPP1 SARAF PIM1 HLA-DRB1 CALHM6 HLA-C POLR3GL GPSM3 JOSD2 HERC5 NDUFA6 JUP UQCRB UPF2 IFI30 MEGF9 MBNL1 BZW2 EMILIN2 IRAK1 TYMP DENND5A RPL26 MSRB1 LARS1 AURKAIP1 RTRAF PRTN3 SDCCAG8 PAIP2 CALCOCO2 RNF149 CALR CLEC12A LRRC75A PLP2 IER5 LSM4 ZNF644 CTSG USP48 TRPM4 PHPT1 PLCG2 RNF166 RAN CCDC71L MIIP LEPROTL1 KLF9 TMEM256 ANKRD49 BIRC2 RFX2 TUBB ELANE SAP30 ITGAM NME1 JPT1 OSCAR FDFT1 CNN2 SSH2 SPATS2L PDCD5 PNP ACP1 KLF10 HCLS1 COX17 ANKRD12 PARP10 CHMP4B S100A9 YBX3 MRPS26 COG3 ZFR DKC1 RANBP1 HSH2D C1orf54 TUBA1A TIMM8B KMT2A S100A6 COX6C LGALS2 ARL8B LGALS3 TOP2B FNIP2 IMPDH2 CTSH UBB GPBAR1 EEF1B2 SCPEP1 DDX3Y SNRPF APBB1IP MSI2 LIMS1 SDHD CCT2 NFKBIA MRPL40 PLD3 MZT2B APLP2 CFD B3GNT5 SLC15A3 UNC119 OST4 RPL7A RAC2 CREBRF SELL UQCC5 ADGRE5 RHOG TSPAN14 LY6E FLNA RAB2A TMEM258 ANXA4 WDFY1 ZBED11 XPO1 SLC31A2 ING2 LRPPRC TMEM176A TMA7 RELL1 PTPN7 H1-0 EMP1 LLPH IFIT2 CTNNB1 PECAM1 CDK2AP1 SOCS1 EPC1 NMRAL1 SRI GOLGB1 MRPS21 IER3 FOSL2 HDGF DUSP6
